Gene lists read by software from the paper's tables and supplementary files (Rummagene). Names were converted to human gene symbols, whatever the organism studied; row order is not kept.

Genes (14): AKAP9, CALM1, SCN5A, ANK2, SNTA1, KCNJ5, CAV3, SCN4B, KCNJ2, CACNA1C, KCNQ1, KCNE2, CALM2, KCNH2
Column: 246_2019_Article_2151.nxml--LQTS_type
Caption: LQTS has been classified into **1**  Classification of genes responsible for cardiac channelopathies.Adapted from Schwartz et al. [2]KCNQ1KCNH2SCN5AANKBKCNE1KCNE2KCNJ2CACNA1CCAV3SCN4BAKAP9SNTA1KCNJ5CALM1CALM2

Genes (14): KCNE2, KCNQ1, CACNA1C, SNTA1, CALM1, SCN5A, AKAP9, CAV3, KCNH2, CALM2, KCNJ5, SCN4B, KCNE1, KCNJ2
Column: 246_2019_Article_2151.nxml--Gene

Paper: PMC6785594
